Paper: PMC6996832 (part 2 of 2)
Gene lists read by software from the paper's tables and supplementary files (Rummagene). Names were converted to human gene symbols, whatever the organism studied; row order is not kept.

Column: pone.0228590.s007.xlsx-siHOXC4_Down-regulated_genes-Unnamed_1
Caption: displayed as Volcano plots that separate the transcriptome into up-regulated vs down-regulated genes (see **S2 Table**)  HOXC6- and HOXC4-regulated genes.(XLSX)  Click here for additional data file
Genes (594): ACBD5, ACSL4, ACVR2B, ADGRA3, AEBP2, AGK, AHCYL1, AIMP1, ALDH18A1, ALG8, ALPK3, AMD1, ANKRD13B, ANLN, AP1AR, AP3M2, API5, ARHGAP11A, ARL6IP1, ARLN, ARPP19, ASIC1, ATAD2, ATCAY, ATP6V1G1, ATPAF1, AURKA, AURKB, AVL9, B3GLCT, B4GALT6, BARD1, BCL2, BCL2L2, BEND4, BLZF1, BRCA1, BRI3BP, BRIX1, BUB1, BUB1B, BUB3, C2CD2, C4orf46, C6orf62, CA12, CALU, CAMKV, CANX, CBFB, CBX3, CBX4, CBX5, CCDC163, CCDC22, CCDC47, CCN2, CCNA2, CCNB1, CCNB2, CCND1, CCP110, CCT2, CCT6A, CD46, CD9, CDC25C, CDC26, CDC45, CDC6, CDC7, CDCA2, CDCA3, CDCA5, CDCA7, CDCA8, CDK1, CDK2, CDK2AP2, CDT1, CDYL2, CENPF, CENPH, CENPI, CENPL, CENPN, CENPU, CEP55, CFAP20, CFAP69, CHAF1A, CHCHD3, CHCHD4, CHMP3, CHMP7, CHRM4, CIP2A, CIT, CKAP2, CKAP2L, CKAP5, CKS1B, CKS2, CLIP2, CLN6, CLSPN, CMAS, CMTR1, CNOT7, CNOT9, CNTN4, CNTROB, COPS8, COQ10B, COQ2, CPSF3, CRLS1, CROT, CS, CSPG5, CSTF1, CTCF, CTPS1, CUL3, CUX1, CXCL16, CYP2U1, CYRIB, DCK, DDX23, DENND4B, DENR, DEPDC1, DERL2, DESI2, DHFR, DHX15, DHX33, DHX38, DIAPH3, DIRAS1, DLGAP5, DLX1, DMC1, DMTN, DNA2, DNAJA2, DNAJC9, DR1, DTL, DUT, DYNLL1, E2F8, EBP, ECT2, EDEM1, EDIL3, EEIG1, EFCAB11, EFNA3, EIF1, EIF2S2, EIF3I, EIF4G2, EIF5, ELAVL1, ELOC, ELOVL5, ELOVL6, EMP2, ENOPH1, ERH, ESCO2, ESRRA, ETFBKMT, EXO1, EXOC6, EXOSC9, EZH2, FADS1, FAIM2, FAM111B, FAM117A, FAM76B, FANCD2, FANCI, FBXO21, FBXO5, FGFR3, FIGNL1, FLNC, FOXM1, G2E3, GAN, GAREM2, GART, GGCT, GINS1, GINS4, GLDC, GLO1, GNPNAT1, GPATCH8, GPR158, GPR180, GPSM2, GRSF1, GTF2H3, GTF3A, GTSE1, H1-0, H2AZ1, H2AZ2, HABP4, HACD3, HADH, HDGFL3, HIP1, HIRA, HJURP, HMGB1, HMGB2, HMGB3, HMGN2, HMMR, HNRNPA0, HNRNPC, HNRNPD, HNRNPL, HOXC4, HP1BP3, HSD17B6, HSP90AA1, HSP90B1, HSPA2, HSPA9, HSPH1, ICMT, IDH1, IDI1, IGF1, IL6ST, ILF3, INHBB, INSIG1, IREB2, ITGA2, JPT2, JSRP1, KCMF1, KIF11, KIF13B, KIF14, KIF18B, KIF20A, KIF23, KIF2C, KIF4A, KLF10, KLHL2, KMT5A, KNTC1, KPNB1, LIG1, LIN54, LIN9, LMNB1, LPGAT1, LRR1, LRRC8A, LSM11, LSM3, LUC7L2, LZTS3, MAD2L1, MAL2, MANF, MAP3K5, MAP3K7, MAPK14, MASTL, MAT2B, MCL1, MCM10, MCM3, MCM4, MCM5, MCM6, MCUR1, MDC1, MED12L, MEIOC, MEPCE, MEX3C, MFHAS1, MICA, MKI67, MKNK2, MLLT11, MMACHC, MMGT1, MMS22L, MPHOSPH9, MRPL37, MRTFB, MRTO4, MSH2, MT-ND6, MTBP, MTFMT, MTFR2, MTHFD2, MYADM, MYBL1, MYBL2, MYC, MYO19, NAA20, NAA30, NAE1, NARS1, NBN, NCAPD2, NCAPD3, NCAPG, NCAPG2, NCS1, NDC1, NDC80, NDFIP1, NDUFAF4, NDUFS1, NEK2, NEK4, NELFE, NEMP1, NES, NETO2, NEURL1B, NF2, NHLRC2, NID1, NIPSNAP2, NKAPD1, NOB1, NPNT, NRARP, NRGN, NSD2, NSMF, NUCKS1, NUDT21, NUF2, NUP155, NUP62, NUSAP1, OAS3, OCRL, ODC1, OIP5, ORC1, ORC6, ORMDL1, P2RX4, PA2G4, PAICS, PAPSS1, PARP2, PARPBP, PAXIP1, PBK, PCNA, PCNT, PDIA6, PEA15, PFDN4, PGBD5, PHF10, PHLDA2, PIGX, PIP4P1, PLA2G12A, PLAGL2, PLAUR, PLK1, PLK4, PLRG1, PMAIP1, PMEPA1, PNPO, POGLUT3, POLA1, POLR3K, PPFIA1, PPIF, PRKAA1, PRKD3, PROSER1, PRPF31, PRPF4, PRR11, PRR14L, PRXL2A, PSAT1, PSIP1, PSMC3IP, PSME3, PTBP2, PTMA, PTP4A2, PTPRJ, PTTG1, QNG1, QSER1, RAB12, RAB31, RAC1, RACGAP1, RAD21, RAD51AP1, RAI14, RANBP1, RAP1A, RASSF3, RBBP7, RBBP8, RBBP9, RBFOX2, RBM14, RBM17, RBM8A, RBMX, RBPMS2, REEP3, RFC1, RFC3, RFC5, RIBC2, RMI1, RNF157, RPL41, RPS15A, RRM1, RTN3, SAP30, SAPCD2, SART1, SASS6, SCRIB, SDHB, SEC22B, SEC62, SELENOT, SENP2, SESTD1, SET, SFT2D3, SFXN1, SGCB, SGO1, SGO2, SH3BGRL2, SKA1, SKA3, SKP2, SLAIN2, SLBP, SLC17A7, SLC1A1, SLC1A4, SLC25A15, SLC25A17, SLC25A40, SLC25A44, SLC30A6, SLC35A5, SLC36A1, SLC39A14, SLC43A3, SLC47A1, SLC4A8, SLC5A6, SMARCA1, SMARCD3, SMC1A, SMC2, SMC4, SMIM10L1, SMIM13, SMU1, SNRPE, SNTB2, SNX6, SOAT1, SORBS1, SP4, SPAG5, SPDL1, SPRTN, SPTSSA, SRP72, SRSF3, SSU72, ST3GAL6, STOM, STOML2, STRAP, SUMF1, SUN1, SUZ12, SVIP, SYNM, TAF15, TAF9B, TBC1D31, TBC1D5, TFDP1, TFRC, TGOLN2, THUMPD1, TICRR, TIFA, TIMM21, TIPE1, TIPIN, TLNRD1, TMEM209, TMEM245, TMEM45A, TMEM68, TMPO, TNPO2, TNPO3, TOM1L1, TOP1, TOP2A, TOPBP1, TOR1A, TPP1, TPRG1L, TPX2, TRAF4, TRIM14, TRIM59, TRIOBP, TRIP13, TSEN54, TTF2, TTK, TUB, TUBB6, TUBGCP2, TUBGCP3, TYMS, UBA2, UBA6, UBE2Q2, UBQLN1, UBQLN4, UHRF1, UNKL, UQCRC2, USO1, USP10, VASH2, VBP1, VDAC1, VDAC2, VGF, VGLL4, VPS37C, WDR37, WDR76, WDR82, WWTR1, XPO7, XPOT, XRCC2, YAP1, YBEY, YIPF6, YWHAB, YWHAE, ZBTB2, ZC3HAV1L, ZCCHC9, ZDHHC13, ZMYND11, ZNF22, ZNF281, ZNF367, ZWILCH, ZWINT, ZYG11B

Column: pone.0228590.s007.xlsx-siHOXC4_Up-regulated_genes-Unnamed_1
Caption: displayed as Volcano plots that separate the transcriptome into up-regulated vs down-regulated genes (see **S2 Table**)  HOXC6- and HOXC4-regulated genes.(XLSX)  Click here for additional data file
Genes (304): AASS, ABCC10, ABCG2, ABL2, ACCS, ACE, ADAMTS1, ADARB1, ADCY6, ADD1, ADGRL2, ADIRF, AGO2, AGR2, AHNAK, AHRR, AIFM3, AKNA, ALCAM, ANKRD52, ANO8, ANXA1, ARHGAP29, ARHGDIA, ARHGEF3, ARID3A, ARL2BP, ARMCX5, ARMH4, ARRDC1, ARRDC4, ARSA, ATG2A, ATOSB, ATP7B, ATP8B1, ATP8B2, BASP1, BAZ2A, BCL9L, BLCAP, BRSK2, BSDC1, BTG1, CACFD1, CALCOCO1, CALCOCO2, CAPS, CATSPER2, CBFA2T2, CBLB, CBX6, CCDC159, CDKN1A, CDS2, CELSR3, CEMIP2, CEP170B, CGN, CHGB, CHRNE, CIRBP, CLCN5, CLN8, CNOT6, COL4A5, COLQ, CPEB3, CSMD1, CSNK1E, CTC1, CTDSP2, CYB5R3, CYTH1, DAAM1, DAZAP2, DCAF5, DCST2, DDIT4L, DENND11, DENND5A, DNAH1, DNASE1, DSC2, DST, DTNA, DUSP10, DUSP8, ECI2, ELAPOR1, ELF3, ELL, ENC1, EPHA7, ERBB2, ERN1, ESRP2, FAM219A, FAM234B, FAT4, FHDC1, FLII, FLNB, FLVCR2, FURIN, GALT, GNPTAB, GNS, GPNMB, GPR35, GPR37, GPR75, GSTA4, GTPBP2, GUCY1A1, HADHB, HARS2, HBP1, HDHD3, HEMK1, HERC1, HERC3, HGSNAT, HID1, HIP1R, HIPK2, HMGA1, HOXB3, HPN, HSF4, HTT, IL11RA, IL6R, IQANK1, IRGQ, ISG20, IST1, ITPR2, JARID2, JUN, KDM5B, KDM6A, KIAA0319L, KIAA0513, KIAA1217, KLC1, KLF4, KLF6, KLF7, KLK3, KMT2A, KMT2D, LAMB1, LDHD, LDOC1, LMLN, LPCAT3, LPIN2, LRP10, MAGED1, MAN2B1, MAN2C1, MAP1A, MAPK15, MAPKAPK2, MCCC1, MMP24OS, MOV10, MRNIP, MROH6, MRTFA, MVP, MXD4, MYCBP2, MYL5, MYL6, MYO1B, MYRIP, NACC2, NBPF15, NCEH1, NECAP1, NET1, NEU1, NQO1, NRP1, OGA, OPLAH, OTUD4, PALMD, PAN2, PARS2, PBX1, PBXIP1, PCLO, PGM2L1, PGPEP1, PIAS3, PIEZO1, PIK3C2B, PIP5K1C, PLA2G4F, PLBD2, PLEKHH1, PNKD, PNKP, PNPLA7, PPP1R15A, PPP3R2, PRKCD, PROM2, PRR13, PRRT1B, PSD4, PSKH1, PSME4, PTPN6, PTPRK, QSOX1, RAD54L2, RETREG2, RGL2, RHOB, RHOC, RMDN3, RNF38, RORC, RTL8C, RTN4, SAMD4A, SAMD4B, SBF2, SELENBP1, SERPINI1, SH3BGRL3, SHC2, SHTN1, SI, SIDT2, SIRT5, SLC17A4, SLC22A23, SLC25A29, SLC35F4, SLC6A9, SLC9A1, SLIT2, SNX12, SORBS2, SOX5, SPATA2, SPG7, SRPK3, ST7, STAP2, STAT3, STAT6, STX3, STXBP2, SYNRG, TACC2, TAGLN, TBC1D13, TCP11L2, TCTA, TEPSIN, THBS1, TLE1, TM7SF2, TMBIM1, TMEM141, TMEM25, TNFAIP1, TNRC6B, TNRC6C, TOM1L2, TP53INP2, TRAPPC14, TRIB1, TRIM66, TSC22D1, TSPAN1, TTC3, TTC39A, UACA, UBE2H, UBE2Z, ULK1, USP54, VAT1, VAV1, WDR91, XKR8, XPR1, ZBED4, ZBTB4, ZCCHC24, ZER1, ZFHX3, ZFP36L1, ZNF266, ZNF841, ZNF862, ZSCAN30

Column: pone.0228590.s007.xlsx-Double_KD_down-regulated_TFs-Unnamed_1
Caption: displayed as Volcano plots that separate the transcriptome into up-regulated vs down-regulated genes (see **S2 Table**)  HOXC6- and HOXC4-regulated genes.(XLSX)  Click here for additional data file
Genes (123): ARNT2, ASCL2, ATOH8, BCL6B, BMAL2, CBX2, CENPA, CENPS, CSRNP2, CUX1, DBP, DMBX1, DZIP1, E2F1, E2F2, E2F3, E2F6, E2F8, ESRRA, ETV7, FOXK1, GTF2IRD1, HES2, HES6, HES7, HINFP, HMBOX1, HOXA7, HOXC4, HOXC6, HSF4, JDP2, JRK, KLF11, KLF12, KLF13, KLF9, L3MBTL1, MEIS3, MGA, MLXIPL, MSX2, MXD3, MYBL1, MYBL2, MYNN, NFATC4, NFIB, NPAS1, PAX5, PHF19, POU6F1, PPARA, PRDM6, PRRX2, RARG, REL, SALL2, SGSM2, SMAD3, SMYD3, SREBF2, STAT5A, TEAD1, TEF, TFAP4, TFDP2, TGIF2, THRA, YBX2, ZBED6, ZBTB10, ZBTB12, ZBTB16, ZBTB34, ZBTB37, ZBTB41, ZBTB8B, ZFHX4, ZFP28, ZFP69B, ZFTA, ZGLP1, ZGPAT, ZIK1, ZKSCAN4, ZNF121, ZNF141, ZNF212, ZNF232, ZNF250, ZNF256, ZNF264, ZNF276, ZNF286A, ZNF300, ZNF320, ZNF397, ZNF417, ZNF445, ZNF460, ZNF483, ZNF496, ZNF507, ZNF524, ZNF573, ZNF587, ZNF648, ZNF649, ZNF670, ZNF696, ZNF701, ZNF724, ZNF726, ZNF749, ZNF783, ZNF789, ZNF8, ZNF805, ZNF829, ZNF850, ZNF891, ZSCAN23

Column: pone.0228590.s007.xlsx-Double_KD_up-regulated_TFs-Unnamed_1
Caption: displayed as Volcano plots that separate the transcriptome into up-regulated vs down-regulated genes (see **S2 Table**)  HOXC6- and HOXC4-regulated genes.(XLSX)  Click here for additional data file
Genes (147): AEBP1, AHDC1, AHR, AKAP8L, AKNA, ARID3A, ARID5A, ATF3, ATF5, BCL11A, BCL6, BHLHA15, BHLHE40, BHLHE41, BMAL1, CEBPD, CREB1, CREB3L1, CREB5, CREBL2, CREM, CXXC4, DLX2, E2F5, EEA1, EGR1, ELF3, ELK3, EPAS1, ESRRG, ETV1, ETV4, ETV5, EVX1, FEV, FEZF1, FOS, FOSB, FOSL2, FOXB2, FOXC1, FOXO1, FOXP1, FOXP2, GABPA, HAND1, HBP1, HIF1A, HIVEP1, HMGA1, HMGA2, HMGN3, HOMEZ, HOXA1, HOXA13, HOXB7, HOXB8, IKZF2, IKZF5, IRF7, IRX5, JAZF1, JUN, JUNB, JUND, KDM5B, KLF2, KLF4, KLF5, KLF6, LEF1, MAFF, MBD2, MBNL2, MEF2D, MITF, MXD1, MXD4, MYPOP, NACC2, NFE2L1, NKX2-8, NKX6-1, NPAS2, NR1H4, NR2F1, NR2F2, NR4A2, NR4A3, OTX1, PAX8, PBX3, RARA, RELA, RFX3, RORC, SATB1, SIX2, SKIL, SOX5, SOX9, SP110, SPDEF, STAT3, TBX2, TERF1, TFAP2A, TFCP2L1, THAP1, THAP2, THAP8, TWIST1, YBX1, ZBTB21, ZBTB25, ZBTB4, ZBTB47, ZFPM1, ZIC2, ZIC5, ZMAT1, ZNF117, ZNF138, ZNF213, ZNF233, ZNF25, ZNF267, ZNF350, ZNF385A, ZNF414, ZNF430, ZNF433, ZNF467, ZNF503, ZNF610, ZNF644, ZNF654, ZNF680, ZNF681, ZNF708, ZNF777, ZNF79, ZNF827, ZNF865, ZNF91, ZNF92, ZSCAN18
